Paper: PMC12538785
Source: Rummagene, which extracts columns of genes from supplementary tables. Genes are given as human symbols even where the study used another organism, and not in the table's order.

Column: 12967_2025_7185_MOESM6_ESM.xlsx-cognition-Unnamed_1
Genes (1000): P2RY1, SYT1, PIK3C2A, RYR3, EDN3, BGLAP, IL1R1, UCP1, PTH, ADA, SLC24A1, DUSP19, TGM2, KLHL3, SLC40A1, BRAF, HTT, AGXT, PDGFRB, ANO5, SLC26A1, NOS3, FOS, CDK5, TPCN2, MCUR1, CALML3, GUCA1B, GGT1, TH, SLC11A1, ABCA3, HBB, PRKCD, PRF1, PLA2G1B, NOS1, PRKCE, ADRB2, HTR2B, KCNQ2, PPP3R1, S100A5, RGN, PPEF1, SNCA, G6PD, ITPKB, RETN, EDNRB, FBN2, CHRNA7, HLA-B, SLC41A1, SERPINE1, TRDN, OGDH, ANO1, KCNA1, MCOLN3, TRPM8, GCM2, ASIC3, CALCA, TRPM4, ALAD, EGFR, CHERP, SFTPC, BMP6, SLN, NFATC1, MCU, S100A2, GRIN3A, SOD2, MGP, LRP1, SST, TPO, NR1I3, CLN3, CACNB3, CCL3, LYN, STIM1, CFTR, TMPRSS6, SLC26A3, HIF1A, CDKN2B, SETD2, SYT7, CBARP, CALB1, ATP13A2, IAPP, HDAC1, KCNMA1, S100A11, DLG4, PDGFB, ANXA7, NR1H2, SDHB, ACO1, MMP3, SLC26A6, GRIK2, SLC2A1, F7, CHRND, PSEN1, KCNN4, CALHM5, OXGR1, CLCNKB, TRPV1, CAV1, XDH, SLC25A23, FKBP1B, SCN9A, ASPH, AGT, CHRNA3, CADPS2, F2R, KCNE2, STK39, APEX1, FKBP1A, TRPM1, CDKN1C, CLCNKA, ATP2B2, PTGS2, DMD, HMGB1, FOXO1, CACNB2, SP1, S100A8, ABCC6, PPARG, SLC30A9, ATP7B, CALU, CHRM3, CACNA1E, FXYD5, CAV3, ASIC2, CABP5, KCNMB3, STOML2, MCOLN1, SELL, MRS2, KCNT1, P2RX4, FXYD1, AHSG, HDAC4, S100A10, CNGB1, WNK4, P2RX7, TRPC6, CLCA2, SLC34A3, CACNA1C, CADPS, ATM, FXN, S100G, CABCOCO1, ELANE, ALPP, NFATC2, CALM2, APP, KCNT2, TXNRD2, CACNA1A, KCNIP3, AP2S1, CXCL12, IL1A, BCL2, PRKG1, HLA-DRB1, TNNI3, HMOX1, BCR, MICU2, CLDN16, IFNG, PTPN6, DNMT3A, AIRE, CLCN4, SLC37A4, TCIRG1, CACNA1I, ATP7A, FBN1, PRKAR1A, OCRL, KCNE1, CD36, OPRM1, PTPA, PTHLH, IDUA, AGER, GRIA1, PRKCQ, GGCX, KCNA4, FAM20C, CCK, EDN1, RET, SLC6A4, UCP2, TNNC1, MIP, C2CD2, GTF2I, IRS1, MC4R, DYSF, ATP6V1B1, CHRNA1, HTR3A, GCK, CYP11B1, MICU3, VCP, P2RY2, LRP2, SELENON, CAMK1D, CCDC47, SPP1, LRP5, MEF2A, NUCB2, CUL3, HPCAL1, CAPN3, CCR1, CLCA1, SCNN1B, HGF, IGFBP3, HMGCR, SGK1, TRPV2, CABYR, PLCB4, CRACR2B, SLC6A2, CASR, FGF23, ATP2A2, BMP1, SLC9A1, ANXA5, F2, NOTCH3, CYP11A1, GLRB, SLC12A1, MT3, CHRNB2, VHL, TKT, ADCY10, NRXN1, THBD, ATP2C2, ASIC1, TNFSF11, ORAI2, CCL2, HTR2C, KCNJ11, PLCD1, CYP11B2, NOTCH1, ITPR3, HRC, SRC, CHRNE, RYR2, CHP1, PTK2B, SLC8A3, MAPK14, VEGFA, MEN1, KCNA5, PRKAA2, TFRC, SLC39A6, IL2, SRI, VWF, GRHPR, ANXA1, PLA2G6, TSC2, MICU1, S100A16, SCN8A, GJB1, ADCY8, ANO6, NGF, FXYD7, FTL, QDPR, ADCY5, BSND, FGF2, EFCAB11, PPP3CB, S100A3, FLG, TTN, TRPC1, ADCYAP1, PRKAA1, CACNA1B, KCNJ1, MAPK3, OXSR1, LALBA, TRPM2, VCAM1, MAPK10, ATP6AP1, NLRP3, CASK, BTK, SLC24A3, CCBE1, ATP2B1, GABBR1, TRPC5, IL18, ANK2, CACNA1F, BDNF, ATP2B3, SCN1A, SLC3A1, SLC25A25, VDAC1, F10, CAPNS1, FTH1, CACNA2D1, KCND2, YAP1, CALCOCO1, AQP2, CAT, SELP, PIK3R1, PLCG2, JPH2, PIEZO2, ITGAM, NT5E, ADD1, ACP5, CIB3, SLC17A5, SLC24A2, IREB2, SYT2, SLC39A1, ATP12A, EFCAB5, ICAM1, C2CD4B, LPL, SIRT1, ACP1, CHGA, CALHM3, ITGB3, PLA2G4C, TNF, PKD2, REN, NF1, PRDX6, CDH13, SLC39A8, PPP3CA, VDR, HAMP, PPARGC1A, CAPN2, EEF2K, DBH, S100A13, SPARC, VSNL1, CLCN1, C2CD4A, AVPR2, ATP1B1, SMOC2, RHOA, ATP2A1, RCAN1, ESR1, ENPP1, ADCY6, PRKCB, GPD2, ANO10, MT1A, PCSK1, CYP24A1, PON1, KCNK3, MYLK, FN1, STC2, CALCR, WNK3, IQGAP1, TMBIM6, CATSPER1, ATOX1, PKD1, ATF4, P2RX1, SLC24A4, KCNN2, KARS1, OPRD1, NOS2, CXADR, FXYD6, IGF2, RUNX2, NEDD4, STC1, STAT1, KCNMB2, NCALD, ACE, IDH1, PIK3CA, P2RX2, SCGN, ANXA11, HRAS, LBR, SLC1A1, RXRA, CLCA4, FGFR1, PTPN11, IL10, JAG1, EGF, MMP2, ALPL, GRIN2A, CABP4, TP53, EP300, SCN2A, CLIC2, THBS1, HTR2A, ADAMTS13, SARAF, TRPC4, G6PC1, HJV, CRACR2A, NCS1, PLN, PLA2G2A, SLC30A10, NR3C2, CLDN19, ELN, HSD11B2, CACNA1G, SMDT1, LCK, CAMLG, PHEX, TACSTD2, PDX1, CABP2, ANXA4, SLC12A3, CBS, AIF1, NUCB1, SLC16A1, HDAC9, ITGB1, PLSCR1, KCNMB4, PTPN1, IL6, AR, UCP3, LIPC, GP1BA, CETN2, GJA1, F9, COL1A1, BAX, NPPA, CASP8, PRKCG, CACNG6, ADCY1, FAS, TNFRSF11B, TRPM6, PRKCH, GCG, CDK4, CANX, NOX5, NPPB, CRP, STK11, MAGED2, MAPT, ASIC5, IVL, CACNA2D2, CAMK2G, LEP, KCNIP4, HNF4A, NECAB1, ATP6V0A4, OPRK1, GRIN1, CACNA1D, EFCAB7, KCNE3, GLRA2, INS, STIM2, ABCC8, SLC25A12, GNAS, MMP13, LTF, TPCN1, INSR, TMEM165, SPTAN1, SLC8B1, TNNT2, OCM2, ABCC9, KL, P2RX3, EDNRA, CYP3A4, POMC, LMNA, SDF4, GRM5, F5, AGTR1, TCF7L2, SCN11A, SPG7, NECAB2, SLC4A2, HSP90B1, CSN2, CAMKK2, MDH2, TRPM3, BEST1, OXT, WFS1, DSG1, TMEM38B, RYR1, CYP27B1, TMCO1, CABS1, COL2A1, NR1H3, CASP3, HPCA, ATP6V0A2, PRKCA, STOM, IBSP, RHO, SCNN1A, KCNJ16, PVALB, CALHM2, NALCN, STAT3, DMP1, PRKD1, CACNA1S, C2CD5, DNM1L, GRIA2, ACTN2, CUBN, CLCN2, SOST, CYP19A1, RRAD, CYCS, SLC12A2, RCN3, SLC25A24, GHRL, PIEZO1, HSPG2, SIGMAR1, VIP, SCN1B, GNA11, KCNJ5, CDKN3, GH1, KCNQ1, PTH1R, P2RX5, CACNG3, S100B, CREBBP, CPNE1, CAPN1, IL3, IFIH1, IL7, PPP3R2, CDH2, GSR, CSN1S1, CD44, PDCD6, PRL, DMPK, CALR, LDLR, KCNQ3, HOGA1, S100A12, CDH5, HSP90AA1, GUCA1A, S100A6, TGFB1, PIK3CG, WNK1, S100A4, ADIPOQ, NHERF1, ITPR1, SNAP25, NPC1, CDH23, GFAP, KCNB1, SLC34A2, RAF1, RCN2, NTS, IL13, ORAI1, CLIC4, SLC31A1, RAC1, CASP1, ATP2A3, MB, CP, CYP2R1, SLC12A5, CLCN6, S100A14, ANXA6, CCND1, CTLA4, HSPA5, ENO2, SLC1A2, SMOC1, PSEN2, STAR, PLCG1, COMP, KCNN3, AGRN, SREBF2, PLSCR3, TRPC7, FYN, IL1RN, GABRA1, BRCA1, HFE, TRPV3, STX1A, AMBP, FXYD3, PRKACA, PANX1, MYC, CD38, XIAP, CA2, MDM2, B2M, FOXP3, GATA3, CCL5, GRIA4, AKT1, TRPC3, ATP2B4, GUSB, TERT, SLC2A2, RCVRN, CABP1, SCN4A, GBA1, TYR, DRD2, GALNT3, IL2RA, KCNMB1, CAMKK1, HADHA, GLRA1, PTPN22, CYP27A1, HCRT, FLVCR2, SCN10A, GSK3B, DNAH8, FURIN, JUN, TRPA1, LCN2, GAST, PIKFYVE, EIF2AK3, PRKN, MCUB, KCNA3, TPT1, CALHM6, CDKN1B, ANKH, TMEM37, KRAS, RASGRP1, APOE, CCR5, CABP7, CRH, CDKN1A, CIB1, CHRNA4, MECP2, ITPR2, SLC8A1, TRPM7, ITGA2B, TF, UMOD, ATP4A, CNR1, CLCN5, PTPRC, MYL2, FXYD2, SLC39A4, ALB, KRIT1, TTR, PPARA, PPP2CA, PTEN, LIPA, SLC34A1, CDC73, ATP1A2, CAMK4, PLCE1, SLC20A2, HEPH, SLC8A2, IGF1R, PRKCZ, CALHM4, ANXA2, KNG1, S100A1, TRPV5, CANT1, PYY, ATP2C1, GRIN3B, CDKN2A, SCN7A, APC, CREB1, JAK2, CALB2, PLCB2, AQP4, MTOR, ATP1A1, DSPP, CALM3, SCN3A, CAMK2A, GNAQ, CLIC1, CACNA2D3, GLRA3, CTNNB1, CASQ1, ABCG1, GRIN2D, SCN5A, SEC61A1, BDKRB2, TRPV6, SLC4A1, CALCOCO2, RCN1, NRAS, SLC24A5, MAPK8, S100P, MAPK1, FXYD6-FXYD2, HSPA4, TPM1, CD40LG, KCNJ2, GRM1, CNGA3, PLCB3, GRIA3, ADORA1, LETM1, MTF1, SLC9A3, ALOX5, TRPV4, GSN, CAST, GRP, CIB2, LEPR, F2RL1, SLC30A8, SLC30A1, APOB, CARS1, CAMK1, MMP1, CLDN10, CAB39, TGM3, SMPD1, KCND3, VTN, PDE1A, FBLN1, IL1B, NAGLU, HRH1, CARF, SNTA1, CALM1, CTNS, S100A7, GUCY2D, MT1E, FXYD4, MYH7, CLCN7, SHC1, ITGB2, KCNJ10, PLA2G4A, F8, PTPN3, MPO, SLC22A5, CXCR4, SLC25A3, SLC39A14, SYK, FASLG, NR3C1, NR1H4, CDH3, CAMK2D, SLC12A4, SOD1, KCNH2, SFTPB, SLC4A4, SLC11A2, APOA1, RASGRP2, DSG2, CAPN10, F13A1, PIK3CB, P2RX6, ABCB1, BMP2, GAL, ABCA1, SCT, SLC25A13, SCNN1G, AQP1, PNPLA8, CXCL8, TLR4, EPO, SNX10, IGF1, NFE2L2, CDH1, MT-CYB, CALHM1, COMT, KCNA2, ESYT1, GC, PCSK9, GRIN2C, CLCN3, IL4, CD4, ATP1A3, ANO3, CASQ2, PLCB1, GNAI1, TNFRSF11A, MT2A, HCN4, HNF1A, GPRC6A, MMP9, GJB2, ABCB7, PPEF2, GCA, NPY, GAPDH, MTHFR, PROC, SLC5A1, XPR1, S100A9, GNRH1, PRNP, PDE5A, SLC30A5, ESYT2, MLXIPL, SREBF1, CACNA2D4, GRIN2B, MBL2, CAMK2B

Column: 12967_2025_7185_MOESM6_ESM.xlsx-cognition-Unnamed_2
Genes (347): CELF4, DUSP2, UNC45B, IQGAP2, NPTX2, NELL1, HTR3A, FANCD2, PLIN4, PALM3, YBX2, CFAP54, SOCS2, PLA2G5, PNCK, CRYM, PDE3A, TAS1R1, GBP3, PKP2, GRM7, GREB1L, CHRD, C1QL2, IFIT1, KRT12, CENPA, MCHR1, PRKAR2B, KCTD4, IRF7, TINAGL1, KRT1, PDLIM3, TNFRSF12A, ISG15, SEMA3A, ARHGEF28, DCLK3, GRIP1, LYPD1, OASL, VIT, PTHLH, WASF1, CADPS2, MYLK3, NKD2, KCNK9, KIF26B, DUSP4, INHBA, SORCS3, HAP1, CCN3, ISLR2, SCML4, HDAC9, SNCA, STK33, RGS14, KCNF1, IL20RB, SLCO2A1, ARSI, GABRQ, SVIL, KRT20, CCNJL, HMGCR, SOWAHA, FOSB, PRKCG, CCL5, STK32B, ACTL10, OPN3, ELFN2, ABCB4, TRIP10, NMBR, TLL1, LRRC55, ALDH1A1, PCDH19, HTR2A, ETV3, TTC39C, REPS2, PDE1A, CNR1, KL, GCH1, LOX, MGAT5B, CACNA1S, SLC9A4, CACNG6, KIF6, STC2, YPEL1, RGS2, ZFP57, FLRT3, TRPC6, SHISA6, MYPN, PCDH17, OLFML2B, AMIGO2, TRAIP, CXCL13, SLIT1, PLK5, DENND2C, PDE11A, HSPB7, ANKRD50, RBMS3, FOSL2, JPH4, RREB1, ARK2C, NPY2R, PCDH8, PCSK1, SERPINF1, PLCZ1, ALPK3, MYCL, GRIK4, HS3ST1, SCG2, OTUD1, HSPB3, RGS13, ZBP1, SLC2A13, SPRY2, RILP, BAIAP3, SMOC2, PTX3, DRD5, GBP7, SERTM1, LIF, KRT9, CCDC110, TNFSF11, CROCC, ARHGEF37, SCN3B, NRG1, TRPC4, STUM, CCDC188, A2M, P2RX3, PHF21B, FOXO6, SMARCD3, APOLD1, CXCL10, RFX3, AP1S3, TAFA1, GALNT9, SRL, TBATA, DNAH2, ACAN, SPINK8, LRRN2, SLC25A34, KIF18A, XKR4, SYT15, PAPPA, FAM110D, INPP5J, GSTO1, GPR101, LHX9, TPD52L1, NPR3, NFIL3, XKR7, TSC22D2, BACH2, PTPRU, HS3ST4, POPDC3, THSD7B, CRHR1, GNA14, MYO1H, IFI44, SPRY4, DGKB, TMEM215, RPRML, IGFBP2, CDH15, MATN2, TFR2, MYO16, WDR6, MMP9, USP18, SPAG4, NECAB3, RHCG, AK4, ARR3, RSPH4A, LMO1, CNTN5, KIRREL2, RNF112, KCNH4, OPRL1, GALR3, LRRTM1, TENT5A, BACE2, ADCYAP1, PGM5, GABRG2, UNC5A, LRRK2, PLAC9, EMID1, ENTREP2, S1PR3, CDHR4, GASK1B, DKK2, LMO3, ITPRIP, THRA, ASIC4, SLIT3, CFAP100, OCIAD2, SH3BGR, ARL4D, SLC30A10, PLA2G3, SLAMF8, PFKFB3, BEST3, HBEGF, CALB1, COLQ, OAS2, CBFA2T3, LGI2, TSHZ3, GRIN3A, ASB11, ANKRD31, THBS1, CCBE1, SCN7A, MC4R, SLC44A5, NPAS2, PAM, STRC, HCRTR2, PTPRK, FNDC1, ERC2, STPG1, SMAD7, OSBPL3, FIBCD1, KRT73, CHST1, CLXN, SDC1, MAML3, CREB3L1, SOWAHB, PFKL, COCH, CASP4, GBP5, SPAG17, GPR3, SUCNR1, ROR1, RASAL1, MFAP3L, ZFP92, CHST9, KLHL13, CUL3, LINGO3, DNAH9, RAB26, PTGER4, ADGRD1, CRACD, SLC9A2, BDNF, HOMER1, GIPC3, SERPINF2, HRK, CTHRC1, CPNE6, PDYN, HES1, KCNG1, GRIK1, IFITM3, ASB18, SAMD4A, MAT2B, NKAIN3, TRIB1, VSTM2B, TRPC7, RXFP3, DUSP6, HSPA1B, TPH2, PGAM2, RSPO3, RAI2, CFAP61, TMOD1, KRT2, RASL10A, DMXL1, ARHGAP33, HERC3, CFAP251, FGF11, RYR1, SPAAR, DBH, JSRP1, TMEM255A, SNTG2
